Paper: PMC9927415
Gene lists read by software from the paper's tables and supplementary files (Rummagene). Names were converted to human gene symbols, whatever the organism studied; row order is not kept.

Column: spectrum.03874-22-s0002.xlsx-Table_S2-Table_S2_KINOMEscan_dataset_for_compounds_1-11_Percent_inhibition_all_n_1_10_µM
Genes (184): AAK1, ABL1, ABL2, ACVR1, ACVR1B, ACVR2A, ACVR2B, ACVRL1, AKT1, AKT2, AKT3, ALK, AURKA, AURKB, AURKC, AXL, BLK, BMP2K, BMPR1A, BMX, BRAF, BRSK2, BTK, CAMK1, CAMK1D, CAMK1G, CAMK2A, CAMK2B, CAMK2D, CAMK2G, CAMKK1, CAMKK2, CDC42BPA, CDK16, CDK2, CDK5, CLK1, CLK2, CLK3, CLK4, COQ8A, COQ8B, CSF1R, CSK, CSNK1A1L, CSNK1D, CSNK1E, CSNK1G1, CSNK1G2, CSNK2A1, CSNK2A2, DAPK2, DAPK3, DMPK, EGFR, EPHA1, EPHA2, EPHA3, EPHA4, EPHA5, EPHA6, EPHA7, EPHA8, EPHB1, EPHB2, EPHB3, EPHB4, ERBB2, ERBB4, FER, FES, FGFR1, FGFR2, FGFR3, FGFR4, FGR, FLT1, FLT3, FLT4, FRK, FYN, GAK, GSK3A, HCK, IGF1R, INSR, INSRR, ITK, KDR, KIT, LCK, LIMK1, LIMK2, LTK, LYN, MAP3K11, MAP3K4, MAP3K5, MAP4K1, MAP4K3, MAP4K4, MAP4K5, MAPK1, MAPK10, MAPK3, MAPK8, MAPK9, MARK1, MARK2, MARK4, MERTK, MET, MKNK2, MST1, MUSK, MYLK2, NEK2, NEK6, NEK7, NEK9, NTRK1, NTRK2, NTRK3, PAK1, PAK2, PAK3, PAK4, PAK6, PDGFRA, PDGFRB, PDPK1, PHKG1, PHKG2, PIM1, PIM2, PKMYT1, PKN2, PLK1, PLK3, PLK4, PRKCH, PRKD2, PRKG1, PRKG2, PRKX, PTK2, PTK2B, PTK6, RAF1, RET, RIPK2, ROS1, SIK2, SLK, SRC, SRPK1, STK10, STK11, STK16, STK17A, STK17B, STK24, STK25, STK26, STK3, STK32B, STK32C, STK33, STK36, STK38L, SYK, TEK, TESK1, TGFBR1, TLK1, TLK2, TNIK, TNK1, TNK2, TNNI3K, TTK, TXK, TYRO3, ZAP70
